Paper: PMC10312665 (part 1 of 2)
Source: Rummagene, which extracts columns of genes from supplementary tables. Genes are given as human symbols even where the study used another organism, and not in the table's order.

Column: media-3.csv--FeatureID
Caption: Supplemental Database S1. For LAM-2 7 clusters were also identified (Supplementary Fig. S2A–B and **Supplemental Database S2**)
Genes (2115): ATP5MF, FCHO2, ZMIZ1, ARHGAP31, MTPN, SH3GLB1, VAT1, IKZF1, DHCR24, ITGB6, AKT3, EPC2, RAB21, TBC1D1, RBPJ, TNIP1, NUFIP2, REEP3, HBS1L, HLA-DRB5, TSPAN14, UQCRB, SAP18, TPM1, MDM4, COPA, SH3YL1, DDB1, SPTBN1, COX14, TFPI, GLRX, CDC50A, MVP, MMP14, SPTAN1, CPSF6, NECAP2, FXYD5, TCP1, DYNLL2, ID2, DAZAP1, H2BC5, GSTO1, CYB5A, XRCC6, BCAP31, AZIN1, PFN1, EIF4G1, NME2, TTC14, VAMP8, NUDT3, SH3PXD2A, COMMD6, AFDN, SKIL, UQCRQ, CREG1, ARHGAP17, COL4A5, USP4, B2M, DIAPH1, USP11, FKBP3, COPB2, SAR1A, RPN2, CHTOP, C1orf116, BSDC1, FLNA, ZEB2, CYLD, SRRM2, RFTN1, MGST1, STAT3, ACAP1, BIRC3, SHISA5, FEM1B, CCT8, IL4R, BCL7C, BTN3A2, TMC8, SDF4, FCER1G, RBBP6, SLTM, PSMD11, HEXA, CAMLG, CCL5, ESAM, CNN2, RAB18, TAX1BP1, USP34, SDCBP, GDI2, ACP5, MATN2, SLC26A11, CYP1B1, SORT1, SLCO2B1, UBB, USP53, TP53I11, B4GALT5, PDCD4, DRAM1, ATP5ME, ATP5F1D, THBD, GPATCH2L, SPECC1, HLA-E, DAB2, COPZ1, RAB5C, RAP1A, GNAQ, KLF6, CALD1, ID1, PCDH7, KDM6A, PAPOLA, NR4A1, BAG1, HERC4, OPTN, TNC, IFI27, SETX, CLU, SRPRA, PHLDB1, FTL, ZDHHC20, HDAC7, STING1, RAB13, WARS1, EIF5, BTBD7, SCAF11, DDAH2, CFD, LENG8, S100A13, EIF3D, ZFP36, PRNP, JAK3, IRF1, LCP2, UQCRC1, PARK7, GPX4, HAND2, KLC1, NOP53, MRC1, BAZ1B, MYH9, SPSB3, GABBR1, DELE1, TBC1D22A, SEC11A, NAP1L4, HOXD10, FBLIM1, FIS1, SNX29, VAMP5, DRAP1, CTR9, CLSTN1, LIMD2, GOLGB1, SCD, RALGDS, MBP, RACK1, GRAMD1A, RALB, STAT6, LAMP1, PSMF1, YTHDC1, SLC40A1, APP, PGAM1, NPTN, MED15, CSNK1G2, TNPO1, MMP2, GNAI2, TSPAN13, CAV2, NCOR1, PECAM1, CRIM1, SYNGR2, SMARCA2, MAN2B1, CLIC1, ANTXR1, MXRA7, LRP10, SAMHD1, DECR1, CFH, SURF4, PPP3CB, C19orf53, ARHGAP18, SAFB, UCP2, ECHDC2, ANKHD1, TACC2, TBX2, RNPS1, IFI16, CSK, PRDX6, ECE1, FAM193B, UBE2I, PPP1CC, UBR5, HECA, NRP2, STK10, ADIRF, CHURC1, VIPR1, SQOR, ITGAX, TAGLN2, COX7C, BCL2L13, ARHGEF1, CMTM6, EIF4H, PLEKHA2, ABR, CALU, RAB2A, VASH1, TMED10, RNF13, RIN3, TMEM140, CRIP2, ADAMTS1, YPEL5, MARCKS, URI1, LSM14A, PEBP1, MFGE8, ORMDL1, HEXB, SPG21, SERBP1, DPP9, TRIOBP, IGSF6, YAP1, UBXN6, ATP5PD, AKT1, FKBP1A, ZMYM2, DHPS, OGT, PTPN1, GOLM1, SEPTIN6, COX5B, EIF1, SRSF11, KIAA0930, ZNF33A, DLC1, THBS1, ATRNL1, NFIB, CYP27A1, CLIP1, FBXO32, ARID5B, TMEM43, SYNE1, FCGRT, SEPTIN7, CPE, ABHD12, PI4KA, TCEAL8, UBE2L6, EMP1, WASF2, DDHD1, CFLAR, FKBP5, STAT5A, SPAG9, CALM3, GMFG, ABHD2, MTUS1, UBP1, ATP11A, TMEM219, EDEM1, CCNI, CCDC91, IL10RA, BAX, TRIM28, EIF4A2, MBNL2, PREX1, ZC3H4, NEK7, SQSTM1, NDUFB11, ACTB, SLC7A2, PLS3, SLC38A2, ANXA5, PTMS, UNC13B, IQGAP1, TOP2B, H1-10, CCNG1, MYH10, N4BP2L2, PSMC5, APH1A, C11orf58, MYLK, NARS1, TXN, FOXN3, TTC7B, EP300, PFKFB3, LARP4, PARP14, MICAL2, APOL3, SELENOP, SMAD3, ANXA6, AHCYL1, TNKS, GTF2I, NDUFS5, AEBP1, IL32, FUBP1, BPTF, ABCC3, RAB11B, PALLD, PSME1, DSTN, MFSD1, SRRT, CHMP3, SNRNP70, MED25, GLS, SNRNP200, TUFM, STOM, LAP3, BST2, RHOT2, PTPRC, DR1, UTRN, PRLR, PSMB1, NDUFA11, PNRC2, WBP2, KDM2A, NEK6, TXLNA, HNRNPA2B1, TNFSF13, RBM5, BCL6, RMDN3, TGFBI, POR, TRIM22, CCDC69, IFITM2, AP5B1, ERGIC3, OGN, HUWE1, PCBP2, ADD1, TAF15, IL2RG, CBLB, NDUFB7, ZCCHC14, MACF1, INTS3, LTBP3, YWHAH, AQP1, EIF4B, MRGPRF, SSR4, UBE2H, MYOF, RTF2, CXCL17, PITPNB, DACT3, CCN2, ARPC5, FLCN, NME3, RUFY3, CUX1, SRSF3, WFS1, AMDHD2, FGF7, FBLN1, HNRNPA0, AKR1A1, CD40, STX7, DHX15, ADNP, MORF4L1, HK1, EIF1B, HLA-A, SARS1, SPCS3, DDX39B, UGP2, COX17, TYMP, CPA6, SYTL4, PPM1A, PLXDC2, LAMP2, UQCR11, ARID1A, GNB1, FKBP8, CCDC50, RNF146, GAS6, MYO6, TMED2, SLC38A10, RASA2, PPFIA1, BMERB1, CYTH2, MYO1C, CDC25B, LTAP1, MT2A, SFTPB, PCM1, C1QC, KRT8, UBE2Q1, TRAPPC5, LAMA4, BHLHE40, YIPF4, LAPTM5, RBM17, RRAS, PTBP3, ATP6V1A, PRP4K, FABP5, SIAH2, CHMP4B, TRIM38, RNH1, RER1, PLEKHO2, SNX10, SON, NIBAN2, SUMO1, POLR2F, CDK4, ATP5F1B, CNPY3, TMEM259, FXR1, HNRNPU, CTNNB1, ANKRD10, ADH5, NAPSA, PTK2, RNF166, AP2M1, METRNL, ATP6V1F, NR2F1, HOPX, ANKRD11, TAOK1, ETS1, GYPC, VCL, ANKRD36C, CREBL2, MAP2K3, COX4I1, TCF25, AQP4, VWF, PPP1CB, CLTB, NKX2-1, VEGFD, ARPP19, VGLL4, ITGA3, DIDO1, UBE2B, JUNB, EMP2, MAP4K5, PLSCR1, TRPV2, PSMA4, CHLSN, CALR, BRK1, ACAT1, TGFB1, RAMP3, SRSF5, IL6ST, EMILIN1, KDELR2, CXCL12, CD276, ASPH, NPL, TRA2B, VMP1, TSPAN3, WDR26, CD3E, RENBP, HSP90AB1, NFAT5, ILRUN, RNASEK, NDUFB10, COPE, QSOX1, RNASE1, ATG7, ASAP2, CASC3, FYCO1, OGA, NDUFA10, S100A14, ECH1, ARL6IP5, PAM, ARPC1B, EPHX1, LIPA, KLHL24, CAPZA2, BEX3, CLIC4, RERE, CAP1, GTF3A, GRB2, MRFAP1L1, OAZ2, GBP5, UBR4, GTF3C1, RSRP1, ALDH2, MARCHF6, DENND4C, FYB1, M6PR, DDX6, TCEA3, CERS2, ADI1, ZNF428, MXI1, MCRIP1, LMO3, MGP, ABI1, RBPMS, PDCD6IP, NUMA1, TCEAL4, VIM, STX11, FNIP2, PTPN6, PLEKHO1, S100A4, GJA1, ATP5PF, GLYR1, ARPC1A, HDGF, FYRD1, HTT, SEPTIN9, HTRA1, PRPF6, GBP4, STAT2, ACTR3, CLEC7A, HDLBP, QRICH1, IER2, HDAC9, CLEC3B, ARF1, MFAP4, ERP29, HSPA8, ATP5MC2, SFTA2, TMC6, KLHL5, HINT1, STK17B, MGRN1, ADGRA2, LRP1, TMX1, EMD, PMP22, STT3B, MED13L, SPI1, NELL2, ADAMTS19, HMG20B, SRSF7, LGALS3BP, PPIB, SLC3A2, ZNF385A, CAPG, ATL3, ASXL1, HSPG2, SCARB2, C5AR1, TRIR, TRMT112, ADAR, UBE4B, MBNL1, CCL21, TPM2, LAMP3, GCHFR, RGL2, USF2, ARF4, ATF4, LAMC1, C1orf198, EIF4G2, PTP4A3, PLA2G7, ARPC2, ARIH1, NXF1, IRF3, PTEN, ACSS1, EIF2S3, SET, PPP4R2, SEC23A, COPG1, SCGB3A2, CHCHD2, ADGRF5, SLC25A25, NCF2, OLR1, AP2S1, ICAM1, PPP1R12C, NDUFA13, DUT, CBX5, SLC22A31, NFE2L2, DENND2D, KANK2, CAPN3, DBNL, RXRA, NSA2, SETD3, KMT2E, ATRAID, TOMM7, SNX13, CD99, MS4A6A, ZFP91, PRMT2, CTSZ, HNRNPF, HSPD1, ESYT1, DNAJA1, FLOT2, H3-3B, PBX3, DMPK, PHB2, PET100, SPINT2, VAMP2, FBXW4, SORBS3, EIF3G, CAPRIN1, ALOX5, BZW1, RAPGEF1, ITGAV, IRF9, LRRK2, SH3BP5, EGR1, POLDIP3, CARD8, ATOSA, LYZ, COL6A3, PICALM, COL4A1, ADGRE5, BCL2L2, NAGK, NIBAN1, PABPC1, CMTM3, BCAM, TES, UBQLN1, NBEAL2, ARPC3, CCL19, ITPKB, CCT7, NPC2, PGRMC2, CHD4, TM9SF3, BCL2L1, AHNAK, BNIP2, LTBP2, IGFBP7, TCIM, UBE2G2, IVNS1ABP, PDS5A, ZNF358, ARID5A, PGGHG, MPRIP, CCDC47, AP1S2, SIRAL2, IFI6, SSR2, HLA-DPB1, ATP6V1B2, FCN3, ITM2C, SUN1, YWHAG, MAP3K11, APBB2, FXYD1, HK3, LY6E, SSU72, CDC42EP1, CTSA, EEF1B2, SLPI, CDC42SE1, FSTL1, SLC25A3, RASSF4, NT5C2, CAPZB, SAT2, SKAP1, CAPN1, SMARCA5, ATP6AP1, CACNA1C, SLC34A2, GOLGA4, FARP1, DDRGK1, POLG, APOL1, LITAF, CAPNS1, ITGB2, RILPL2, OBSL1, USP22, NFE2L1, SF3B2, HSBP1, H2AJ, MYL12A, RHOA, PHC3, FAM204A, PLEC, MEAF6, TLN1, CSGALNACT2, SH3PXD2B, FOLR1, CLIC5, ARF3, GTPBP1, GNS, TRAM1, WDR83OS, UBL3, VDAC3, HSPA1A, FMOD, INPP4A, TCF7L2, CCL2, FDX1, CCT3, HIPK3, PIGR, RARRES2, PPP1CA, ENO1, HNRNPUL2, ROCK1, ADCY7, RSL1D1, KIF1B, WDFY1, RNF130, PRPF8, ACADVL, APLP2, LGMN, GNAS, ESD, CCDC88B, ATP6V0D1, EHD2, LAMTOR1, GATAD2A, MARCO, ITGA5, MEF2A, YWHAQ, ZMIZ2, LTBP4, SLAMF8, EMILIN2, ZRANB2, EIF3L, MYADM, THOC2, COL4A2, HCLS1, SEPTIN10, YPEL3, USP7, OTUB1, CD96, PEA15, CTSC, NISCH, ITGA1, NDUFV1, UQCC5, TMX4, TIA1, CTNND1, SERPINA1, KIF13A, CDC16, CX3CL1, TMEM109, GLUL, TMEM59, TBC1D2B, CYBB, ANXA11, NKTR, DDX46, SERPINF1, PPP1R12B, VPS36, MAP7D1, PTGES3, IL1R1, VPS13C, CYB5B, RAC1, STAT1, CCSER2, LIMA1, CYBA, CD55, MSL1, SENP6, ERGIC1, TM4SF19, ITGB5, RBM6, DUSP3, DDX5, NR1H3, IGF2R, TAGLN, HOOK3, NSD1, NUCB1, HNRNPD, ZYX, CNDP2, TRA2A, SMCHD1, MLF2, EIF3H, ATP6V0B, TJP1, SERINC1, GOLPH3, PRKAB1, SUPT5H, BNIP3L, MICA, RAB14, COX5A, UBE2E2, SFPQ, CAVIN1, DST, FN1, C11orf96, UPP1, TMEM50A, UNC93B1, MAPK10, GABARAPL2, MTG1, TBL1X, CPM, SF1, MEIS2, HIF1A, DOCK8, HSPE1, PTPRE, H2AC21, VPS45, MINK1, NCKAP1, FGFR1, SMAD6, TUBGCP6, LRPAP1, ATP1B1, ATG16L2, HLA-DRB1, PTK7, FGR, TMOD1, TMED9, GSTK1, SERF2, ATP13A4, PTPN12, RAC2, FKBP9, MYL9, HABP4, RAMP1, TEAD1, COL6A2, BCL3, ARL6IP4, CD9, STRAP, PTGER3, EHBP1L1, INTS11, SKI, YY1AP1, THSD4, CD53, ANKRD44, IGFBP4, RABGAP1L, KRT7, NCSTN, NDRG2, ATP5IF1, USP15, KYNU, NFIC, TNFAIP2, C12orf57, COL1A1, UBA1, MAP2K2, GPCPD1, SUPT6H, GBP2, TIMP3, HADHA, ZNF586, PDLIM5, MYO15B, PITPNA, CSNK2B, CTBP1, FLII, GBP1, IFNAR1, DNAJC7, CIRSR, ANTXR2, MRTFA, CTDSP2, CNN3, CD3D, P4HB, LMNA, ATXN2L, VPS28, ATXN10, ERH, CEBPA, SPPL2A, WDR6, RBM25, SEM1, MIER1, KCNMA1, CXCL9, UBE2V1, PSAP, ANO3, GEM, PPFIBP1, ZSCAN18, HSPB7, CDH5, RFX5, NDUFAF3, IK, CREB3L1, CSF1, LAMA5, NDUFA1, ATG4B, FAM50A, CD47, SAMD9L, PPP1R10, RBMS2, RABAC1, PDCD6, SIGIRR, SFRP4, SELENOH, KTN1, SLFN5, PPP1R9B, SEC63, RALY, BGN, JUN, MORF4L2, AFF1, ATOX1, FTH1, RNF187, ATP8A1, MYO9B, CORO1C, EEF2, GRINA, DDX23, HSPB1, CTSS, PTGIS, NUCKS1, PNN, CTTN, SEC22B, NFKB2, KPNA4, VASP, EMP3, ARL4C, CHKB, CRIP1, GOLGA3, PDLIM3, SLC15A3, HLA-F, S100A8, XAF1, AP3D1, BTN3A1, KHSRP, TCF21, DES, AKAP9, TMEM165, C1S, ANP32E, LHFPL6, PGD, FGFR1OP2, CLEC2B, COX6C, LST1, RAD23A, CCL18, FDFT1, DTX3, SIN3B, RCN2, SEMA3C, SREBF2, RAB7A, FUS, H2AZ2, PFKP, CCND2, HES4, ZNF609, CYBRD1, CDH11, PHF1, MSR1, EEF1G, BAG6, DTNA, LIMS1, SRGN, KCNAB2, LIMD1, KMT2C, TLE2, MIMS2, HNRNPH3, TGM2, SLC39A8, SMAP2, PPP2CB, IL7R, COX8A, AOAH, SP3, COX6B1, HSP90AA1, ATP5MG, DYNC1I2, ELAVL1, CSTF3, IGFN1, HERPUD1, RNASET2, MPEG1, ASAH1, STX4, DAPK1, TXNDC5, IFITM3, BET1L, LGI2, PDIA4, UQCC1, WSB1, TNKS2, ITGB1, FXYD6, XRCC5, GLIPR2, PACS2, FERMT2, NCOA7, ANAPC16, CTNNA1, CASP4, ITM2B, AGER, SLC8A1, PPP4R3A, ATP9B, HSPA9, CNN1, ATP6AP2, GM2A, RGCC, SZRD1, DUSP1, ARHGAP45, PGK1, NAB1, ACIN1, SSR3, OCIAD1, TNFRSF1A, CD14, SF3B1, CYBC1, RAB1A, EID1, BCAT1, CHIT1, ATP13A3, MKRN1, PRDX5, BACE2, TMSB4X, NFKBIA, NRP1, MAP4, ADA2, AKNA, BECN1, SEPTIN2, SLC31A1, UACA, ARHGDIA, CMPK1, H4C8, CALCOCO1, IKBKB, PDCD5, ESR1, TIMP1, HNRNPUL1, CSF1R, THOC7, STK4, OSTF1, FBH1, CSNK1D, PSMB4, MLXIP, TGOLN2, PIM1, PPM1G, NUPR1, HNRNPR, PARVG, GAA, PRPSAP1, TLE5, CUL4A, ILK, MYD88, LGALS3, TYROBP, NPDC1, LMAN2, TCEAL1, COL1A2, LRIG1, CORO1A, SCPEP1, PCSK7, EIF4A1, RNF145, C1QA, LASP1, ATP5F1E, JAM2, TNFSF10, MDK, NFIX, NONO, PDLIM7, PDLIM2, COLGALT1, FBN1, GABARAP, USO1, JAZF1, SIPA1, HSPA1B, CCAR1, H4C3, RANBP2, SRF, VCP, METAP2, CD44, PLEK, AGO2, ARLN, TAF10, C1orf162, SPARC, ESYT2, RBM39, PARVA, AEBP2, AGPS, RUNX1, DDX24, GREM1, WNK1, ACOXL, ZFP36L2, ANKRD13D, IRF8, SPARCL1, NCKAP5, SERP1, TANK, ACTN1, SH3BP2, PJA2, TNRC6A, SNRPC, MAN1C1, IGFBP5, SAT1, SND1, MTSS2, EMC10, SLC2A4RG, GANAB, S100A10, GABARAPL1, FILIP1L, SORBS1, AKAP13, AURKAIP1, BCL9L, WFDC2, RING1, PARP8, BLOC1S2, INO80E, H4C4, CD63, TIMP2, PLIN2, CBFB, SPON2, ST6GALNAC6, UBA2, HECTD1, ZNF276, YIPF3, CAVIN2, ACVRL1, CD68, CLEC2D, ZNF655, ISOC1, TAPBP, PKIG, JPH2, LIMCH1, RTRAF, POLD4, FBP1, TAP1, TNS3, FNDC3B, HMGB1, SIVA1, SELENOW, GDI1, LBH, CSDC2, PAWR, KIF1C, GASK1B, DENND2B, SERPINB6, MARCHF2, TSPAN4, PKD2, CRTAP, ZNF106, ACE, MAPRE1, HNRNPLL, CYB5R3, EFNA1, BRD2, BMP2K, GTF3C6, CD37, CARD16, FNBP1, ATP2A2, HMGN3, C6orf62, LAPTM4B, PSMB9, CD151, TMBIM1, S100A11, TRIP12, ARGLU1, CD81, PTOV1, ARRB2, TGFBR2, MGST3, LUC7L3, PPP6R2, TAMALIN, ANXA1, SFTPC, PLPP1, UBXN11, GIMAP4, MLPH, FLOT1, NUTF2, ST13, ZBTB38, PLAUR, OAZ1, ILF3, ACTR1B, ARMC9, LAMTOR4, SYMPK, NDUFS8, SFTPD, H4C1, EVL, SH3BGRL, TXNIP, HMOX1, SUSD2, ZCCHC24, PPDPF, CAST, ZBTB7A, MAPKAPK2, MAP1B, IDO1, EDF1, GNPTG, MALL, TMOD3, OSCAR, LRCH4, RHOB, PML, BSG, PRUNE2, IFFO1, SHTN1, NCOR2, CIMAP1B, ACTA2, PIM3, AKT2, CCNL2, CHMP2A, DIAPH2, CD52, PSMD13, CTDSP1, EEIG1, CDKN1A, CLK1, TBC1D9B, HPGD, PLD3, SRSF1, TUBB6, COL5A1, LSP1, ATP8B1, CUTA, OST4, DCAF7, AIDA, CLPTM1L, COL6A1, TRIM8, REXO2, SSBP3, EIF3K, UBC, GUK1, RWDD1, IL17RA, PILRB, THEMIS2, PSMB2, SBNO2, WDR1, APOC1, SH3BGRL3, GK5, GRSF1, PSME2, LUM, TNS1, PPP1R15A, CCNL1, ACTN4, PTGDS, KCTD12, ANXA2, CLDN5, BAG2, HNRNPH1, ISCU, SLC11A1, LCP1, ZFP36L1, LIMS2, LMOD1, MTDH, C4BPA, PSMA7, PRR13, PLXND1, SLC22A3, SPOCK2, POLR2G, ATN1, MICOS10, MICAL1, H1-5, ARRDC3, DVL3, TIAL1, EIF3M, VPS4A, MAST4, MYO1F, TSC22D1, MOB1A, RBFOX2, CYTH1, NENF, SSH2, C16orf89, LUC7L, FOXO3, PRKG1, PDLIM4, FCGR3A, SMAD2, ACSL1, LAMB2, GPI, UBA52, GSTP1, PSMD8, TKT, H4C5, LAIR1, ACO2, MS4A7, AMOTL1, CNOT12, PABPC4, PALM2AKAP2, PHLDB2, AK1, MAZ, ALDH3A2, PKD1, MBD2, TMEM123, MAPK14, G3BP2, TIPE3, S100A9, BRD4, POM121, RAB4B, LDB1, ARRDC4, PHACTR2, RBM33, CHI3L1, ITPK1, TMEM63A, TM9SF2, TFRC, HNRNPDL, PSMB8, IFI30, SELENOM, CPNE1, JTB, STXBP2, TOX4, PPP1R18, CLASP2, XBP1, DOCK2, MUC1, ALKBH5, RNF10, SYPL1, CBX6, ZFC3H1, ARHGDIB, DPP7, TRIP6, CHD2, SEL1L3, CNBP, GNAI3, DNM2, SH3GLB2, SNX3, CAV1, PNPLA2, FBXL5, TNFRSF14, RAB5B, C1QB, SUN2, MYO1B, SLMAP, NDUFS6, BRI3, TBL1XR1, HSD17B11, THRAP3, PSMA1, TXNL4A, RAB5A, PATJ, SMARCB1, HLA-DRA, ATP8B2, ADAMTS5, SHFL, HNRNPC, ALDH1A2, LAMB1, THBS2, CDC42SE2, RELL1, MITF, HLA-DMB, VPS29, CD46, PHYKPL, HLA-DPA1, LZIC, YWHAB, TNXB, CLTC, RIT1, CD164, PPL, TMBIM6, RAB11A, ANP32B, C14orf119, NEDD8, CD74, RB1, RELA, GSN, HDAC5, CALCOCO2, PPP2R5C, GRK2, GUCY1A1, PCBP1, CSDE1, GPNMB, PTTG1IP, SYNM, CFL2, DHRS3, VSIG4, REX1BD, TTC3, AP2A2, PBXIP1, HLA-DMA, JCHAIN, DYNC1H1, SLC35H1, FOS, CFDP1, TOP1, KIDINS220, EFHD2, IDS, MAT2A, CENPT, ZNF783, MAF1, RPN1, PPP1R14C, RTN4, SCP2, CCDC12, RNF123, POLR2B, IRAG1, MAPK1IP1L, DCAF8, INMT, CEBPD, PPP1R12A, RNF213, ATP2B4, TAP2, NOTCH2, ANKRD29, STUB1, FAM20A, SLC38A1, CIRBP, GNLY, SERPING1, PRDM2, EGFL7, CLCN7, EPN1, NME4, BCLAF1, APOL6, CANX, TUT7, KIF5B, COL16A1, EIF4E3, RMND5A, RBM12, EGLN2, ANXA7, NRGN, VTI1A, MCL1, PSMB10, RALA, CDV3, HNRNPA3, DCN, CELF1, SMDT1, DEPP1, SOD3, RAB23, SRSF2, RTKN2, OSBPL8, ANO6, SLC39A1, CRYAB, GRN, SELENOK, PGLS, SAFB2, UFC1, GGA2, RAB10, FOXP1, HPCAL1, CSF3R, COX7A2, TPP1, CDC42BPB, SYNE2, NUCLEOLIN, FPR3, ARHGEF10L, PNRC1, NAPA, HSPA5, ZFAND5, RAMP2, RBX1, MICAL3, MSN, CST3, NHSL3, TACC1, CD163, TMEM230, CCDC6, ZBTB4, TC2N, P2RY14, RGS3, WDR33, TSPO, NDFIP1, USP25, AHCYL2, COL14A1, APRT, EPAS1, H1-4, CSTB, RNF149, AHSA1, COTL1, THRA, QKI, ATP1A1, CTSD, EPN2, INPPL1, ATP5F1A, CCND3, MDM2, LUC7L2, SGK1, MKNK2, TGFB1I1, RAB5IF, TALDO1, CHCHD10, SNX30, COL3A1, POLR2L, ARHGAP9, SFT2D2, RBM3, HGS, CLASRP, BEX4, SPIN1, SLC44A2, ZNF207, PHPT1, CLTA, FNBP4, PDGFRB, BRWD1, PYURF, HP1BP3, NFATC3, RAB31, DOCK4, PLXNB2, SELENBP1, CGGBP1, MLEC, ABCA3, ZMPSTE24, CTSH, WDFY4, RNF11, IFNGR2, WDR82, PFDN5, DENND5A, CCDC88A, PBX1, CAPN2, WAC, GLG1, WIPF1, SVIL, TBC1D2, MGAT4B, BTN3A3, ALG13, FAM120A, ZNF532, NUMB, MIF, CRLF3, PRKACA, REEP5, PDXK, DDX17, DNAJC21, PRRC2C, UQCRC2, PLA2G4C, ORMDL3, HLA-C, SHKBP1, COMT, VEGFB, RIN2, HSPB6, PNISR, CTSK, LPP, TCIRG1, NDEL1, BANF1, LGALS1, MMP11, STX16, PSMA5, SMARCC1, LZTS2, SMTN, HLA-DOA, PAFAH1B1, UBTF, USP33, SSR1, NABP1, KPNB1, STAU2, TFEC, INF2, VOPP1, NECAB2, SRSF6, C7, S100A6, ARHGEF2, LARP4B, VEGFA, U2AF2, KDM1A, MTCH1, COPS6, S1PR3, CD93, GADD45GIP1, HCFC1R1, GSAP, PLAAT4, GGNBP2, ENAH, SRC, CPEB4, MFSD12, UBE2D2, HNRNPAB, LTA4H, BMPR2, A2M, MCAM, KXD1, ATP6V0A1, TGFBR3, NOP10, SLC38A6, MARK3, PCMTD1, RUSF1, NR2F2, CDS2, MGAT1, ROBO4, SSBP1, MTERF4, AHNAK2, TM4SF1, UBL5, ERP44, SNX1, CD4, PSMD4, LTB, PLN, SDC4, LMO7, OS9, SPEG, DLGAP4, SDC3, RCC2, ARPC4, CDKN1B, CAT, ADAM9, MACROH2A1, UAP1L1, DEK, SEC31A, DDX3X, DCTN1, DPYSL2, VDAC1, MRC2, CTSB, GPRC5A, PTPRF, ANPEP, SOD1, FBXO7, SDHA, KMT2D, KMT5B, ITGA8, TDP2, ENG, EEF1D, SMG1, PLEKHM2, CIITA, CCN1, APOE, SUMO3, CTDNEP1, CPSF1, KCNK6, IFIT3, SPTLC2, FGL2, KHDRBS1, POLR1D, PA2G4, COX6A1, SMARCE1, BCL2A1, HLA-DQA1, DCTD, ARAP1, FAR1, PCP4, ERN1, PDIA6, MAF, UBXN4, DNPEP, EIF3A, PTPA, AGAP3, CREBZF, CLIP4, LPCAT1, MAP3K20, FMNL1, GPX3, MAX, IFITM1, DBI, DTX3L, NDUFA2, TREM2, SLC5A3, SYNPO2, C3, C1R, NHERF2, UBD, MLLT6, HOXA10, PRRC2A, ATXN7, APOBR, ETS2
